Source: Rummagene, which extracts columns of genes from supplementary tables. Genes are given as human symbols even where the study used another organism, and not in the table's order.

Genes (6): CCND1, EBF1, FGFR2, RUMY2, SGSM3, TNP1
Column: 13040_2025_512_MOESM2_ESM.xlsx-BC-Unnamed_3

Genes (11): EBF1, FGFR2, LGMN, MAP3K1, MIER3, MYT1, PPIAL4A, PTHLH, RUMY2, TNP1, TOX3
Column: 13040_2025_512_MOESM2_ESM.xlsx-BC-Unnamed_12

Genes (7): AHCTF1, ATOH1, BUD13, CHD1, DMAC1, NCK2, TCF7L2
Column: 13040_2025_512_MOESM2_ESM.xlsx-T2D-Unnamed_12

Genes (9): APEH, IL12B, IL23R, NOD2, PDGFB, PTGER4, RPL3, TYK2, ZNF365
Column: 13040_2025_512_MOESM2_ESM.xlsx-CD-Unnamed_3

Genes (32): ADAD1, C1orf141, CCR6, CEP43, DDR1, DGKD, EMSY, GCKR, HDAC2, HIC2, HLA-B, HLA-C, HLA-DQA2, IL2, IL21, IL23R, JAK2, PDE4A, PSORS1C1, PTPN2, PTPRD, RNF144A, SCAF8, SEC16A, SLC45A1, SNX20, SYPL1, TMEM44, TRIM31, TSBP1, USP25, ZNF365
Column: 13040_2025_512_MOESM2_ESM.xlsx-CD-Unnamed_12

Paper: PMC12875041
